Paper: PMC7552347
Gene lists read by software from the paper's tables and supplementary files (Rummagene). Names were converted to human gene symbols, whatever the organism studied; row order is not kept.

Column: 13578_2020_481_MOESM8_ESM.docx-0-Cluster
Caption: that the distribution of common mutated genes was inconsistent in different clusters (Additional file **8**)  Additional file 8:. Major R codes and some indirect results
Genes (10): DNMT3A IDH1 TTN RUNX1 TP53 KIT IDH2 FLT3 NPM1 WT1

Column: 13578_2020_481_MOESM7_ESM.xlsx-Table_S5_SF_methylation-Supplementary_Table_S5_Correlation_between_splicing_factor_SF_expression_and_SF_methylation_in_AML
Caption: changes in SFs expression and promoter methylation. Among the 89 SFs, the promoters of **7**  Additional file 7: Table S5. Correlation between splicing factor (SF) expression and SF methylation in AML
Genes (72): ZC3H11A RNPS1 DDX19B CCDC12 MSI2 ZC3HAV1 RAVER2 RBM4B RBM39 GPATCH3 SRSF8 RBM15B TOPORS HNRNPAB SYNCRIP NCBP2 FRA10AC1 ZNF346 PSIP1 TOP1MT SNRPN BAG2 TRIM24 PTBP2 DHX36 PTBP3 KHDRBS1 ZFR RBM27 ILF3 FAM50B DDX17 C9orf78 ZBTB35 BUB3 CPSF6 DDX50 FUS ARGLU1 CFAP20 MBNL1 PRPF40A DHX15 DDX19A LUC7L SRSF12 PAXBP1 FUBP3 YBX3 RBBP6 CLK4 SDE2 MFSD11 ELAVL4 HNRNPU RBM47 HSPA1A MYEF2 ZNF207 HNRNPF GPATCH8 HNRNPC LSM8 CHERP ELAVL1 PNN ALYREF CELF2 HSPB1 ZC3H18 HNRNPH3 JUP

Column: 13578_2020_481_MOESM6_ESM.xlsx-Table_S4_SF_AS-Supplementary_Table_S4_Correlation_between_splicing_factor_and_survival-associated_alternative_splicing_events_in_AML
Caption: OS-related AS events and SFs (Fig. 4). A total of 117 AS events including 5**6**  Additional file 6: Table S4. Correlation between splicing factor and survival-associated alternative splicing events in AML
Genes (54): PRPF40A SMNDC1 SF3A2 RBM47 SF3B5 CCDC12 PRPF31 DDX6 AQR DDX41 PCBP3 NOSIP RBM10 DHX16 RBFOX2 THOC6 NSRP1 THOC1 PUF60 DHX36 PQBP1 RNF40 NELFE CDK12 AGGF1 FAM50A PPP1CA LSM10 MATR3 DNAJC6 DNAJC8 U2AF1L4 CDK10 SNRPB2 CACTIN CLASRP TRA2B ZNF207 RBM42 SYNCRIP PCBP1 XAB2 HSPA1B RBM4 SAP30BP U2SURP ZNF326 U2AF2 PRP4K CDC40 YJU2B CWC22 SART1 RBM26
